Gene lists read by software from the paper's tables and supplementary files (Rummagene). Names were converted to human gene symbols, whatever the organism studied; row order is not kept.

Genes (6): CD24, CD34, NT5E, PECAM1, PTPRC, THY1
Column: pone.0024164.s004.doc-0-Unnamed_0
Caption: markers. Furthermore, hESC-MSCs were negative for CD24, indicating absence of hESCs in our cultures (**Table S1**)  Analysis of surface marker expression. All hMSC types were positive for the established MSC surface markers CD105, CD90 and CD73. They were negative for the hematopoietic, endothelial and embryonic stem cell markers CD45 and CD34, CD31 and SSEA-4, respectively. The hESC-MSCs were also negative for CD24, a protein present on the surface of hESCs. Mean percentages ± standard deviations are given; n = 6 for each group. NT is not tested.(DOC)  Click here for additional data file

Paper: PMC3170333
